Gene lists read by software from the paper's tables and supplementary files (Rummagene). Names were converted to human gene symbols, whatever the organism studied; row order is not kept.

Genes (855): ABCA1, ABCA2, ABCD4, ABLIM1, ABTB2, ACAT2, ACOT11, ACSBG1, ACSL3, ACTB, ACTG1, ADAMTS17, ADAMTS18, ADD1, ADD3, ADGRA3, ADGRG1, ADGRV1, ADRA1A, AFDN, AFF1, AGAP1, AGL, AGT, AHCYL2, AKAP13, ALDH1A1, ALDOA, AMER2, AMZ1, AMZ2, ANAPC16, ANGPT1, ANGPTL4, ANKDD1A, ANKIB1, ANKRD28, ANTXR1, ANXA4, AP3B1, APC, APIP, APOD, APOE, AQP1, AQP4, ARFIP1, ARHGAP21, ARHGAP24, ARHGAP31, ARHGEF10, ARID1A, ARL17B, ARMCX4, ARPP19, ARVCF, ASAP2, ASPH, ASPNAT, ASRGL1, ASTN2, ASXL1, ATN1, ATP11A, ATP1A2, ATP1B2, ATP2B4, ATP8A1, B2M, BAALC, BACH2, BAZ2A, BAZ2B, BCAN, BCL6, BICC1, BMPR1A, BMPR1B, BPTF, BTBD7, C1orf54, C6orf62, CA8, CABLES1, CACHD1, CACNB2, CADM1, CADPS2, CALN1, CAMK2G, CAMK2N1, CAMKMT, CAPZB, CARMIL1, CASK, CCDC200, CCK, CCL2, CCND3, CCNL1, CCNY, CD38, CD44, CD9, CDC14A, CDC73, CDH10, CDH13, CDH20, CDHR3, CDYL, CECR2, CELF2, CEP152, CEP85L, CFL1, CHI3L1, CHKA, CHN1, CHST1, CHST11, CIRBP, CKB, CLDN10, CLK1, CLU, CNN3, CNTFR, CNTNAP2, CNTNAP3, CNTNAP3B, COL16A1, COL5A3, COMMD10, COPE, COPS9, CPE, CPM, CRADD, CRB1, CREB5, CREM, CRYAB, CSGALNACT1, CSMD1, CSMD3, CST3, CSTB, CTNNA1, CTNNA2, CUTA, CUX1, CWF19L2, CXCL14, CYSTM1, DAAM2, DAB1, DACH1, DCHS2, DCLK2, DCP1B, DCUN1D1, DDIT4, DDR2, DENND2A, DENND2B, DENND5A, DGKB, DGKG, DIAPH2, DIAPH3, DIP2B, DLC1, DLG1, DLGAP1, DNAJB1, DNM2, DNM3, DOCK1, DOCK4, DOCK5, DOCK7, DPH6, DPP10, DPP6, DPP9, DRC11, DRC8, DTNA, DTX1, DUSP1, EBF4, EDF1, EEA1, EEF1A1, EEF2K, EFEMP1, EGFR, EGLN3, EGR1, EHMT1, EIF1, ELF2, ELL2, ELOB, ELOVL5, ELP4, EMX2, ENAH, ENC1, ENO1, ENTPD1, ENTREP1, EPAS1, EPB41L2, EPHA6, EPHB1, EPHX1, EPS8, ERBB4, ERBIN, ETNPPL, ETV1, ETV6, F3, FAM107A, FAM13C, FAM171A1, FAM171B, FAM184A, FAS, FAT3, FAXDC2, FBXL7, FCHSD2, FDFT1, FEZ1, FGD4, FGF1, FGF2, FGFR2, FGFR3, FIGN, FKBP9, FMNL2, FN1, FNBP1, FNDC3B, FOS, FOXO1, FOXO3, FREM2, FRMD4A, FSTL5, FTL, FUS, FUT8, FUT9, FYN, GAB1, GAB2, GABARAPL2, GABBR1, GABRA2, GABRB1, GABRG1, GADD45B, GAK, GALNT10, GAN, GANAB, GAREM1, GATAD2A, GATD1, GBE1, GDI2, GEM, GFAP, GJA1, GLI2, GLIS3, GLUL, GNA14, GNAO1, GNG7, GPC5, GPC6, GPM6A, GPR37L1, GPRC5B, GRAMD1C, GRIA4, GRID1, GRID2, GRIK4, GRIN2C, GRM3, GRM7, GRM8, GSN, H3-3B, HDAC9, HEPACAM, HEPH, HEPN1, HES1, HES5, HIF3A, HIP1, HIP1R, HIPK2, HLA-A, HMBOX1, HMGCS1, HMGN3, HNRNPA2B1, HNRNPH1, HNRNPK, HNRNPM, HP1BP3, HPS3, HPSE2, HS3ST3A1, HS3ST5, HSD17B12, HSD17B14, HSD17B7, HSP90AA1, HSPA1A, HSPA1B, HSPA5, HSPA8, HSPB1, HSPH1, HTRA1, ID2, ID3, ID4, IFITM3, IFT27, IGFBP7, IL1RAPL1, IL33, IL6ST, INPP4B, INSIG1, INSYN2A, INTU, IQCK, IRAG1, ITGA6, ITGAV, ITGB8, ITM2C, ITPKB, ITPKC, ITPR2, IZUMO4, JAM2, JARID2, JDP2, JUN, JUND, KANK1, KAZN, KCND2, KCNIP1, KCNIP4, KCNN3, KCTD8, KIF26B, KLF12, KLHL24, KLHL32, KLKB1, KMT2C, KNOP1, LAMA1, LAMP2, LCAT, LCNL1, LDLR, LDLRAD4, LEPR, LGALS1, LGI1, LGI4, LGR4, LHFPL6, LHX2, LIMS1, LMO3, LPIN1, LPP, LRCH3, LRIG1, LRMDA, LRP1, LRP1B, LRRC3B, LRRC4C, LRRTM4, LSM7, LSS, LTBP1, LUZP2, LYN, MAML2, MAP3K5, MAP4, MAP4K4, MAPK4, MARCHF3, MAT2A, MBNL1, MBNL2, MCC, MEF2C, MEGF10, MEGF9, MEIS2, MFAP3L, MFGE8, MFHAS1, MGAT4C, MGLL, MICALL2, MIDN, MINK1, MLC1, MMD2, MMP28, MPZL1, MSI2, MSMO1, MSN, MT1E, MT1G, MT1M, MT2A, MT3, MTMR3, MVB12B, MYLK, MYO18A, MYO1E, MYO6, NAALADL2, NAP1L4, NAV1, NAV2, NBDY, NBPF19, NCAM2, NCAN, NCKAP5, NCOA2, NCOA6, NCOR2, NDRG2, NEK7, NEO1, NFATC3, NFE2L2, NFIA, NFIB, NHSL1, NKAIN2, NLGN1, NLGN4X, NOVA1, NPAS3, NPC1, NPL, NR1D1, NR4A1, NR4A2, NR4A3, NRDE2, NRG3, NRGN, NRP1, NRXN3, NSMCE2, NT5C2, NT5DC1, NTM, NWD1, OAF, OGFRL1, OLFM2, OPCML, OPHN1, OSBPL11, OSGIN2, OTUD7B, OXTR, P2RX7, P4HA1, PALLD, PAMR1, PAQR6, PARD3, PARD3B, PCDH17, PCDH9, PCGF5, PCSK5, PDE3A, PDE3B, PDE4B, PDE8A, PDE9A, PDGFRB, PDLIM5, PDZD2, PDZRN3, PEAK1, PEBP1, PER1, PFKFB3, PFKL, PGCKA1, PGGT1B, PHACTR1, PHACTR3, PHACTR4, PHF21A, PHF21B, PHIP, PHLPP1, PHYHIPL, PICALM, PIGC, PIGN, PIK3C2A, PIP4K2A, PITPNC1, PLCD4, PLCE1, PLCG1, PLCH1, PLD5, PLEKHG1, PLOD2, PLP1, PLSCR1, PLSCR4, PLXDC2, PML, PMP2, PMP22, PNPLA3, POFUT3, POGZ, PON2, POU6F2, PPARGC1A, PPFIA1, PPIA, PPP1R3C, PPP2R1B, PPP2R5A, PRDM16, PREX1, PREX2, PRKCA, PRKG1, PRNP, PRP4K, PRRX1, PRTFDC1, PSAP, PSD3, PSMG4, PTBP2, PTGDS, PTMA, PTN, PTPRD, PTPRG, PTPRJ, PTPRM, PTPRZ1, PWWP3A, QKI, RAD51B, RALGAPA2, RAMP1, RANBP17, RANBP3L, RASSF4, RASSF8, RBFOX1, RBMS3, RBMX, RBPMS, RELL1, REPS1, REV3L, RFX4, RGMA, RGN, RGS12, RGS20, RGS6, RHBDL2, RHBDL3, RHOB, RHOBTB3, RHOJ, RIN2, RLBP1, RNF130, RNF213, RNF220, RNF43, ROBO1, ROBO2, ROR1, RORA, RORB, RPL18, RPL23A, RPL27A, RPL28, RPL32, RPL37, RPL37A, RPL8, RPLP1, RPLP2, RPS11, RPS12, RPS15, RPS19BP1, RPS20, RPS24, RPS25, RPS6KA2, RREB1, RXRA, RYR1, RYR3, SALL3, SAMD4A, SASH1, SAT1, SCAF11, SCARA3, SCD5, SCG3, SCRG1, SDC4, SEC14L1, SECISBP2L, SEM1, SEMA3E, SEMA5A, SEMA6D, SENP7, SEPTIN7, SEZ6L, SF1, SFMBT2, SGCE, SGMS1, SH3BP2, SH3D19, SH3RF1, SHISA6, SIK3, SLC10A7, SLC14A1, SLC15A2, SLC17A7, SLC18B1, SLC1A2, SLC1A3, SLC1A4, SLC24A3, SLC27A1, SLC35F1, SLC38A3, SLC39A11, SLC3A2, SLC4A4, SLC6A1, SLC6A11, SLC7A11, SLC7A2, SLC8A1, SLC9A9, SLCO1C1, SMARCC1, SMURF2, SNORC, SNRNP70, SNX21, SNX29, SON, SORBS1, SORCS2, SORL1, SOX5, SOX6, SOX9, SPARCL1, SPATA6, SPOCK1, SPON1, SPRED1, SPSB3, SQLE, SREBF2, SRGAP1, SRP54, SRRM2, SRRT, SRSF6, SST, ST3GAL1, ST3GAL4, ST6GAL1, ST8SIA1, STARD13, STAT3, STK17B, STK3, STK33, STMN1, STON2, STRIP2, STX18, STXBP6, SULF1, SYT1, SYT11, SYT17, TAB2, TADA3, TAF1C, TAFA1, TANC1, TAOK3, TBC1D22A, TBL1X, TCEAL4, TCF12, TCF7L2, TEAD1, TENM2, TESK2, TET1, TF, TFRC, THOC2, THSD7A, TIMM23B, TJP1, TLE1, TLE4, TMBIM1, TMBIM6, TMED10, TMEM132C, TMEM144, TMEM164, TMEM179B, TMEM47, TMEM94, TMSB10, TMSB4X, TMT1A, TMTC2, TNC, TNIK, TNK2, TNS3, TOB1, TOB2, TOM1L2, TOX, TPD52L1, TPP1, TPR, TRA2A, TRA2B, TRAK1, TRIM2, TRPC4AP, TRPM3, TRPS1, TSC22D4, TTC12, TTC28, TTYH1, TTYH3, TUBA1A, TUBB2A, TUBB2B, TULP3, UBA1, UBC, UBE2E1, UBE2G2, UBE2H, UBXN1, UNC5C, UNC5D, UPF3B, URM1, USP32, USP40, USP47, UTY, VAV3, VSIG10, VWCE, WBP2, WDFY2, WDR20, WDR6, WFS1, WIF1, WLS, WWC1, WWOX, WWTR1, ZBTB20, ZDHHC20, ZEB1, ZFAND5, ZFP36, ZFP36L1, ZFYVE16, ZHX2, ZHX3, ZIC1, ZMAT1, ZMIZ1, ZNF146, ZNF254, ZNF280D, ZNF33A, ZNF462, ZNF516, ZNF521, ZNF608, ZNF708, ZNF75A, ZNF98, ZSWIM6, ZSWIM8, ZZZ3
Column: Table_3.XLSX-AST-PP-Ensemble_id

Genes (856): ABCA1, ABCA2, ABCD4, ABLIM1, ABTB2, ACAT2, ACOT11, ACSBG1, ACSL3, ACTB, ACTG1, ADAMTS17, ADAMTS18, ADD1, ADD3, ADGRA3, ADGRG1, ADGRV1, ADRA1A, AFDN, AFF1, AGAP1, AGL, AGT, AHCYL2, AKAP13, ALDH1A1, ALDOA, AMER2, AMZ1, AMZ2, ANAPC16, ANGPT1, ANGPTL4, ANKDD1A, ANKIB1, ANKRD28, ANTXR1, ANXA4, AP3B1, APC, APIP, APOD, APOE, AQP1, AQP4, ARFIP1, ARHGAP21, ARHGAP24, ARHGAP31, ARHGEF10, ARID1A, ARL17B, ARMCX4, ARPP19, ARVCF, ASAP2, ASPH, ASPNAT, ASRGL1, ASTN2, ASXL1, ATN1, ATP11A, ATP1A2, ATP1B2, ATP2B4, ATP8A1, B2M, BAALC, BACH2, BAZ2A, BAZ2B, BCAN, BCL6, BICC1, BMPR1A, BMPR1B, BPTF, BTBD7, C1orf54, C6orf62, CA8, CABLES1, CACHD1, CACNB2, CADM1, CADPS2, CALN1, CAMK2G, CAMK2N1, CAMKMT, CAPZB, CARMIL1, CASK, CCDC200, CCK, CCL2, CCND3, CCNL1, CCNY, CD38, CD44, CD9, CDC14A, CDC73, CDH10, CDH13, CDH20, CDHR3, CDYL, CECR2, CELF2, CEP152, CEP85L, CFL1, CHI3L1, CHKA, CHN1, CHST1, CHST11, CIRBP, CKB, CLDN10, CLK1, CLU, CNN3, CNTFR, CNTNAP2, CNTNAP3, CNTNAP3B, COL16A1, COL5A3, COMMD10, COPE, COPS9, CPE, CPM, CRADD, CRB1, CREB5, CREM, CRYAB, CSGALNACT1, CSMD1, CSMD3, CST3, CSTB, CTNNA1, CTNNA2, CUTA, CUX1, CWF19L2, CXCL14, CYSTM1, DAAM2, DAB1, DACH1, DCHS2, DCLK2, DCP1B, DCUN1D1, DDIT4, DDR2, DENND2A, DENND2B, DENND5A, DGKB, DGKG, DIAPH2, DIAPH3, DIP2B, DLC1, DLG1, DLGAP1, DNAJB1, DNM2, DNM3, DOCK1, DOCK4, DOCK5, DOCK7, DPH6, DPP10, DPP6, DPP9, DRC11, DRC8, DTNA, DTX1, DUSP1, EBF4, EDF1, EEA1, EEF1A1, EEF2K, EFEMP1, EGFR, EGLN3, EGR1, EHMT1, EIF1, ELF2, ELL2, ELOB, ELOVL5, ELP4, EMX2, ENAH, ENC1, ENO1, ENTPD1, ENTREP1, EPAS1, EPB41L2, EPHA6, EPHB1, EPHX1, EPS8, ERBB4, ERBIN, ETNPPL, ETV1, ETV6, F3, FAM107A, FAM13C, FAM171A1, FAM171B, FAM184A, FAS, FAT3, FAXDC2, FBXL7, FCHSD2, FDFT1, FEZ1, FGD4, FGF1, FGF2, FGFR2, FGFR3, FIGN, FKBP9, FMNL2, FN1, FNBP1, FNDC3B, FOS, FOXO1, FOXO3, FREM2, FRMD4A, FSTL5, FTL, FUS, FUT8, FUT9, FYN, GAB1, GAB2, GABARAPL2, GABBR1, GABRA2, GABRB1, GABRG1, GADD45B, GAK, GALNT10, GAN, GANAB, GAREM1, GATAD2A, GATD1, GBE1, GDI2, GEM, GFAP, GJA1, GLI2, GLIS3, GLUL, GNA14, GNAO1, GNG7, GPC5, GPC6, GPM6A, GPR37L1, GPR75-ASB3, GPRC5B, GRAMD1C, GRIA4, GRID1, GRID2, GRIK4, GRIN2C, GRM3, GRM7, GRM8, GSN, H3-3B, HDAC9, HEPACAM, HEPH, HEPN1, HES1, HES5, HIF3A, HIP1, HIP1R, HIPK2, HLA-A, HMBOX1, HMGCS1, HMGN3, HNRNPA2B1, HNRNPH1, HNRNPK, HNRNPM, HP1BP3, HPS3, HPSE2, HS3ST3A1, HS3ST5, HSD17B12, HSD17B14, HSD17B7, HSP90AA1, HSPA1A, HSPA1B, HSPA5, HSPA8, HSPB1, HSPH1, HTRA1, ID2, ID3, ID4, IFITM3, IFT27, IGFBP7, IL1RAPL1, IL33, IL6ST, INPP4B, INSIG1, INSYN2A, INTU, IQCJ-SCHIP1, IQCK, IRAG1, ITGA6, ITGAV, ITGB8, ITM2C, ITPKB, ITPKC, ITPR2, IZUMO4, JAM2, JARID2, JDP2, JUN, JUND, KANK1, KAZN, KCND2, KCNIP1, KCNIP4, KCNN3, KCTD8, KIF26B, KLF12, KLHL24, KLHL32, KLKB1, KMT2C, KNOP1, LAMA1, LAMP2, LCAT, LCNL1, LDLR, LDLRAD4, LEPR, LGALS1, LGI1, LGI4, LGR4, LHFPL6, LHX2, LIMS1, LMO3, LPIN1, LPP, LRCH3, LRIG1, LRMDA, LRP1, LRP1B, LRRC3B, LRRC4C, LRRTM4, LSM7, LSS, LTBP1, LUZP2, LYN, MAML2, MAP3K5, MAP4, MAP4K4, MAPK4, MARCHF3, MAT2A, MBNL1, MBNL2, MCC, MEF2C, MEGF10, MEGF9, MEIS2, MFAP3L, MFGE8, MFHAS1, MGAT4C, MGLL, MICALL2, MIDN, MINK1, MLC1, MMD2, MMP28, MPZL1, MSI2, MSMO1, MSN, MT1E, MT1G, MT1M, MT2A, MT3, MTMR3, MVB12B, MYLK, MYO18A, MYO1E, MYO6, NAALADL2, NAP1L4, NAV1, NAV2, NBDY, NBPF19, NCAM2, NCAN, NCKAP5, NCOA2, NCOA6, NCOR2, NDRG2, NEK7, NEO1, NFATC3, NFE2L2, NFIA, NFIB, NHSL1, NKAIN2, NLGN1, NLGN4X, NOVA1, NPAS3, NPC1, NPEPL1, NPL, NR1D1, NR4A1, NR4A2, NR4A3, NRDE2, NRG3, NRGN, NRP1, NRXN3, NSMCE2, NT5C2, NT5DC1, NTM, NWD1, OAF, OGFRL1, OLFM2, OPCML, OPHN1, OSBPL11, OSGIN2, OTUD7B, OXTR, P2RX7, P4HA1, PALLD, PAMR1, PAQR6, PARD3, PARD3B, PCDH17, PCDH9, PCGF5, PCSK5, PDE3A, PDE3B, PDE4B, PDE8A, PDE9A, PDGFRB, PDLIM5, PDZD2, PDZRN3, PEAK1, PEBP1, PER1, PFKFB3, PFKL, PGCKA1, PGGT1B, PHACTR1, PHACTR3, PHACTR4, PHF21A, PHF21B, PHIP, PHLPP1, PHYHIPL, PICALM, PIGC, PIGN, PIK3C2A, PIP4K2A, PITPNC1, PLCD4, PLCE1, PLCG1, PLCH1, PLD5, PLEKHG1, PLOD2, PLP1, PLSCR1, PLSCR4, PLXDC2, PML, PMP2, PMP22, PNPLA3, POFUT3, POGZ, PON2, POU6F2, PPARGC1A, PPFIA1, PPIA, PPP1R3C, PPP2R1B, PPP2R5A, PRDM16, PREX1, PREX2, PRKCA, PRKG1, PRNP, PRP4K, PRRX1, PRTFDC1, PSAP, PSD3, PSMG4, PTBP2, PTGDS, PTMA, PTN, PTPRD, PTPRG, PTPRJ, PTPRM, PTPRZ1, QKI, RAD51B, RALGAPA2, RAMP1, RANBP17, RANBP3L, RASSF4, RASSF8, RBFOX1, RBMS3, RBMX, RBPMS, RELL1, REPS1, REV3L, RFX4, RGMA, RGN, RGS12, RGS20, RGS6, RHBDL2, RHBDL3, RHOB, RHOBTB3, RHOJ, RIN2, RLBP1, RNF130, RNF213, RNF220, RNF43, ROBO1, ROBO2, ROR1, RORA, RORB, RPL18, RPL23A, RPL27A, RPL28, RPL32, RPL37, RPL37A, RPL8, RPLP1, RPLP2, RPS11, RPS12, RPS15, RPS19BP1, RPS20, RPS24, RPS25, RPS6KA2, RREB1, RXRA, RYR1, RYR3, SALL3, SAMD4A, SASH1, SAT1, SCAF11, SCARA3, SCD5, SCG3, SCRG1, SDC4, SEC14L1, SECISBP2L, SEMA3E, SEMA5A, SEMA6D, SENP7, SEPTIN7, SEZ6L, SF1, SFMBT2, SGCE, SGMS1, SH3BP2, SH3D19, SH3RF1, SHISA6, SIK3, SLC10A7, SLC14A1, SLC15A2, SLC17A7, SLC18B1, SLC1A2, SLC1A3, SLC1A4, SLC24A3, SLC27A1, SLC35F1, SLC38A3, SLC39A11, SLC3A2, SLC4A4, SLC6A1, SLC6A11, SLC7A11, SLC7A2, SLC8A1, SLC9A9, SLCO1C1, SMARCC1, SMURF2, SNORC, SNRNP70, SNX21, SNX29, SON, SORBS1, SORCS2, SORL1, SOX5, SOX6, SOX9, SPARCL1, SPATA6, SPOCK1, SPON1, SPRED1, SPSB3, SQLE, SREBF2, SRGAP1, SRP54, SRRM2, SRRT, SRSF6, SST, ST3GAL1, ST3GAL4, ST6GAL1, ST8SIA1, STARD13, STAT3, STK17B, STK3, STK33, STMN1, STON2, STRIP2, STX18, STXBP6, SULF1, SYT1, SYT11, SYT17, TAB2, TADA3, TAF1C, TAFA1, TANC1, TAOK3, TBC1D22A, TBL1X, TCEAL4, TCF12, TCF7L2, TEAD1, TENM2, TESK2, TET1, TF, TFRC, THOC2, THSD7A, TIMM23B, TJP1, TLE1, TLE4, TMBIM1, TMBIM6, TMED10, TMEM132C, TMEM144, TMEM164, TMEM179B, TMEM47, TMEM94, TMSB10, TMSB4X, TMT1A, TMTC2, TNC, TNIK, TNK2, TNS3, TOB1, TOB2, TOM1L2, TOX, TPD52L1, TPP1, TPR, TRA2A, TRA2B, TRAK1, TRIM2, TRPC4AP, TRPM3, TRPS1, TSC22D4, TTC12, TTC28, TTYH1, TTYH3, TUBA1A, TUBB2A, TUBB2B, TULP3, UBA1, UBC, UBE2E1, UBE2G2, UBE2H, UBXN1, UNC5C, UNC5D, UPF3B, URM1, USP32, USP40, USP47, UTY, VAV3, VSIG10, VWCE, WBP2, WDFY2, WDR20, WDR6, WFS1, WIF1, WLS, WWC1, WWOX, WWTR1, ZBTB20, ZDHHC20, ZEB1, ZFAND5, ZFP36, ZFP36L1, ZFYVE16, ZHX2, ZHX3, ZIC1, ZMAT1, ZMIZ1, ZNF146, ZNF254, ZNF280D, ZNF33A, ZNF462, ZNF516, ZNF521, ZNF608, ZNF708, ZNF75A, ZNF98, ZSWIM6, ZSWIM8, ZZZ3
Column: Table_3.XLSX-AST-PP-Symbol

Genes (462): A2M, ABCA8, ABCB1, ABCC4, ABCG2, ABHD2, ACTA2, ACTB, ACTG1, ACTN4, ADAMTS1, ADAMTS9, ADGRF5, ADM, AFDN, AKAP12, AKAP13, ALDOA, AMFR, AMOTL1, ANKRD37, APCDD1, APOE, APOLD1, ARHGAP15, ARHGAP29, ARHGAP5, ARID1A, ARL17B, ARL4A, ARPC1B, ARPP19, ATP11A, ATP1A2, ATP1B1, ATP1B2, ATP6AP1, ATP6V0E1, B2M, BBS9, BCAM, BCL6, BGN, BHLHE40, BPTF, BSG, BTF3, C19orf53, C1QTNF1, CA10, CALD1, CALR, CAMK2N1, CAMKMT, CAPZB, CARHSP1, CAVIN1, CBLB, CCDC200, CCK, CCL2, CCNL1, CD34, CD74, CEBPD, CGNL1, CHN1, CIRBP, CKB, CLDN5, CLU, CNKSR3, CNTNAP2, CNTNAP3B, COBLL1, COL4A1, COL6A2, COLEC12, COPS9, CP, CPE, CRADD, CREM, CRIM1, CSNK1A1, CTNNA2, CYP20A1, CYTH1, CYYR1, DAAM2, DACH1, DCN, DDX5, DENND5A, DGKB, DLC1, DLGAP1, DOCK1, DOCK6, DPYD, DSE, DUSP1, EBF1, EDF1, EEF1A1, EEF1D, EIF1, EIF2S2, ELL2, ELOVL5, ELOVL7, EMCN, EMP1, EMP2, ENG, ENOX2, EPB41L4A, EPC1, EPS8, ERBB4, ERG, EVA1C, FAM107A, FAT4, FBLN1, FBXL7, FGD4, FGFR1, FLI1, FLT1, FNDC3B, FOS, FOXC1, FOXO1, FRMD4A, FSTL1, FTL, FUS, FUT8, FYN, GABARAPL2, GALNT15, GGT5, GNAS, GNG11, GPC5, GPCPD1, GPM6A, GPM6B, GRM3, GRM8, GSN, H3-3B, HIGD1B, HIPK3, HLA-A, HLA-C, HLA-DRB1, HLA-E, HNRNPA2B1, HNRNPH1, HNRNPM, HNRNPU, HSP90AA1, HSP90B1, HSPA1B, HSPA5, HSPA8, HSPB1, ICAM1, ICAM2, ID3, IER2, IFI44L, IFITM2, IFITM3, IFNGR1, IGFBP7, IL32, IL4R, INPP4B, INPP5D, INSIG1, INTS12, ITGA1, ITGA7, ITIH5, IVNS1ABP, JARID2, JUNB, JUND, KANK1, KCNIP4, KCNT2, KCTD8, KIAA1217, KIDINS220, KIF5B, KLF12, KLF2, KLF4, KLHL5, LAMA2, LAMA3, LAMA4, LAMB2, LAMP1, LDLRAD4, LEF1, LEPR, LGALS1, LHFPL6, LINC02798, LMO3, LPP, LSM14A, MAP3K20, MAP3K5, MARCKS, MBNL1, MCC, MDFIC, MECOM, MEGF6, MGST2, MIER2, MPPED2, MPZL1, MSL2, MSN, MT1E, MT2A, MTSS1, MTUS1, MYL12A, MYL6, MYO10, MYO1D, MYO1E, MYO6, MYOF, NAALADL2, NAMPT, NAV2, NEBL, NEDD9, NFIA, NFKBIA, NHS, NOTCH3, NR2F2, NR3C2, NR4A1, NRG3, NRGN, NRP2, NTN4, NUMA1, NUPR1, NXN, OOEP, OPCML, OSMR, PARD3, PARD3B, PARP14, PBX3, PCBP1, PCBP3, PCGF5, PCP4, PDE7B, PDGFRB, PDLIM5, PDZD2, PEBP1, PELI1, PGM5, PHF21A, PHLDA1, PIGN, PIP4K2A, PITPNC1, PKP4, PLCL1, PLEKHG1, PLP1, PLPP1, PLSCR4, PLXND1, PODXL, POGZ, POLR2L, PPIA, PPP2R2B, PPP2R5A, PPP6R3, PRKCH, PRKD1, PRKG1, PRRX1, PTBP1, PTGDS, PTGES3, PTH1R, PTMA, PTN, PTPRD, PTPRG, PTPRK, PTPRM, RAP1B, RAPGEF1, RBFOX1, RBMS3, REEP3, REV3L, RGS5, RGS6, RHOA, RHOB, RNASE1, RNF152, RNF213, RNF220, RORA, RPL10, RPL19, RPL23A, RPL24, RPL28, RPL29, RPL30, RPL32, RPL35, RPL37A, RPL41, RPLP1, RPS11, RPS15, RPS17, RPS19, RPS2, RPS23, RPS25, RPS27A, RPS28, RPS29, RPS4X, RPS6, RPS6KA5, RPS8, S100A6, SAMD4A, SASH1, SAT1, SELENOW, SEMA5A, SEPTIN7, SEPTIN8, SERF2, SERINC5, SERPINB6, SF1, SFPQ, SH3BP4, SIK3, SIRAL2, SLC12A2, SLC19A1, SLC19A3, SLC1A2, SLC1A3, SLC20A2, SLC25A53, SLC2A1, SLC30A10, SLC38A11, SLC38A2, SLC44A1, SLC52A3, SLC6A1, SLC6A12, SLC7A5, SLC8A1, SLCO1A2, SMURF2, SNCAIP, SNCG, SNRPD2, SNX24, SORBS1, SPAG9, SPARCL1, SRGAP2B, SRGN, SRP14, SRRM1, SSR2, ST6GALNAC3, STMN1, STRN, STX18, SVIL, SYNJ2, SYT1, TAGLN, TANK, TBC1D4, TBX2, TCEAL4, TEK, TGFBR2, TGFBR3, TGM2, THSD7A, TLE4, TM4SF1, TMCC3, TMEM123, TMEM132C, TMEM135, TMSB10, TMSB4X, TNFRSF10B, TOX, TPR, TRA2B, TRIM4, TRPC3, TRPC4AP, TRPS1, TSHZ2, TSPAN7, TTLL7, TUBA1A, TUBB2A, TXNIP, UBB, UBC, UNC5C, USP24, USP39, USP47, UST, UTY, VAMP5, VIM, WASF2, ZBTB20, ZEB1, ZEB2, ZFHX3, ZFP36, ZFP36L1, ZHX2, ZKSCAN1, ZNF331, ZNF385D, ZNF428, ZNF521, ZSWIM6
Column: Table_3.XLSX-Endothelial-Ensemble_id

Genes (462): A2M, ABCA8, ABCB1, ABCC4, ABCG2, ABHD2, ACTA2, ACTB, ACTG1, ACTN4, ADAMTS1, ADAMTS9, ADGRF5, ADM, AFDN, AKAP12, AKAP13, ALDOA, AMFR, AMOTL1, ANKRD37, APCDD1, APOE, APOLD1, ARHGAP15, ARHGAP29, ARHGAP5, ARID1A, ARL17B, ARL4A, ARPC1B, ARPP19, ATP11A, ATP1A2, ATP1B1, ATP1B2, ATP6AP1, ATP6V0E1, B2M, BBS9, BCAM, BCL6, BGN, BHLHE40, BPTF, BSG, BTF3, C19orf53, C1QTNF1, CA10, CALD1, CALR, CAMK2N1, CAMKMT, CAPZB, CARHSP1, CAVIN1, CBLB, CCDC200, CCK, CCL2, CCNL1, CD34, CD74, CEBPD, CGNL1, CHN1, CIRBP, CKB, CLDN5, CLU, CNKSR3, CNTNAP2, CNTNAP3B, COBLL1, COL4A1, COL6A2, COLEC12, COPS9, CP, CPE, CRADD, CREM, CRIM1, CSNK1A1, CTNNA2, CYP20A1, CYTH1, CYYR1, DAAM2, DACH1, DCN, DDX5, DENND5A, DGKB, DLC1, DLGAP1, DOCK1, DOCK6, DPYD, DSE, DUSP1, EBF1, EDF1, EEF1A1, EEF1D, EIF1, EIF2S2, ELL2, ELOVL5, ELOVL7, EMCN, EMP1, EMP2, ENG, ENOX2, EPB41L4A, EPC1, EPS8, ERBB4, ERG, EVA1C, FAM107A, FAT4, FBLN1, FBXL7, FGD4, FGFR1, FLI1, FLT1, FNDC3B, FOS, FOXC1, FOXO1, FRMD4A, FSTL1, FTL, FUS, FUT8, FYN, GABARAPL2, GALNT15, GGT5, GNAS, GNG11, GPC5, GPCPD1, GPM6A, GPM6B, GRM3, GRM8, GSN, H3-3B, HIGD1B, HIPK3, HLA-A, HLA-C, HLA-DRB1, HLA-E, HNRNPA2B1, HNRNPH1, HNRNPM, HNRNPU, HSP90AA1, HSP90B1, HSPA1B, HSPA5, HSPA8, HSPB1, ICAM1, ICAM2, ID3, IER2, IFI44L, IFITM2, IFITM3, IFNGR1, IGFBP7, IL32, IL4R, INPP4B, INPP5D, INSIG1, INTS12, IQCJ-SCHIP1, ITGA1, ITGA7, ITIH5, IVNS1ABP, JARID2, JUNB, JUND, KANK1, KCNIP4, KCNT2, KCTD8, KIAA1217, KIDINS220, KIF5B, KLF12, KLF2, KLF4, KLHL5, LAMA2, LAMA3, LAMA4, LAMB2, LAMP1, LDLRAD4, LEF1, LEPR, LGALS1, LHFPL6, LMO3, LPP, LSM14A, MAP3K20, MAP3K5, MARCKS, MBNL1, MCC, MDFIC, MECOM, MEGF6, MGST2, MIER2, MPPED2, MPZL1, MSL2, MSN, MT1E, MT2A, MTSS1, MTUS1, MYL12A, MYL6, MYO10, MYO1D, MYO1E, MYO6, MYOF, NAALADL2, NAMPT, NAV2, NEBL, NEDD9, NFIA, NFKBIA, NHS, NOTCH3, NR2F2, NR3C2, NR4A1, NRG3, NRGN, NRP2, NTN4, NUMA1, NUPR1, NXN, OOEP, OPCML, OSMR, PARD3, PARD3B, PARP14, PBX3, PCBP1, PCBP3, PCGF5, PCP4, PDE7B, PDGFRB, PDLIM5, PDZD2, PEBP1, PELI1, PGM5, PHF21A, PHLDA1, PIGN, PIP4K2A, PITPNC1, PKP4, PLCL1, PLEKHG1, PLP1, PLPP1, PLSCR4, PLXND1, PODXL, POGZ, POLR2L, PPIA, PPP2R2B, PPP2R5A, PPP6R3, PRKCH, PRKD1, PRKG1, PRRX1, PTBP1, PTGDS, PTGES3, PTH1R, PTMA, PTN, PTPRD, PTPRG, PTPRK, PTPRM, RAP1B, RAPGEF1, RBFOX1, RBMS3, REEP3, REV3L, RGS5, RGS6, RHOA, RHOB, RNASE1, RNF152, RNF213, RNF220, RORA, RPL10, RPL19, RPL23A, RPL24, RPL28, RPL29, RPL30, RPL32, RPL35, RPL37A, RPL41, RPLP1, RPS11, RPS15, RPS17, RPS19, RPS2, RPS23, RPS25, RPS27A, RPS28, RPS29, RPS4X, RPS6, RPS6KA5, RPS8, S100A6, SAMD4A, SASH1, SAT1, SELENOW, SEMA5A, SEPTIN7, SEPTIN8, SERF2, SERINC5, SERPINB6, SF1, SFPQ, SH3BP4, SIK3, SIRAL2, SLC12A2, SLC19A1, SLC19A3, SLC1A2, SLC1A3, SLC20A2, SLC25A53, SLC2A1, SLC30A10, SLC38A11, SLC38A2, SLC44A1, SLC52A3, SLC6A1, SLC6A12, SLC7A5, SLC8A1, SLCO1A2, SMURF2, SNCAIP, SNCG, SNRPD2, SNX24, SORBS1, SPAG9, SPARCL1, SRGAP2B, SRGN, SRP14, SRRM1, SSR2, ST6GALNAC3, STMN1, STRN, STX18, SVIL, SYNJ2, SYT1, TAGLN, TANK, TBC1D4, TBX2, TCEAL4, TEK, TGFBR2, TGFBR3, TGM2, THSD7A, TLE4, TM4SF1, TMCC3, TMEM123, TMEM132C, TMEM135, TMSB10, TMSB4X, TNFRSF10B, TOX, TPR, TRA2B, TRIM4, TRPC3, TRPC4AP, TRPS1, TSHZ2, TSPAN7, TTLL7, TUBA1A, TUBB2A, TXNIP, UBB, UBC, UNC5C, USP24, USP39, USP47, UST, UTY, VAMP5, VIM, WASF2, ZBTB20, ZEB1, ZEB2, ZFHX3, ZFP36, ZFP36L1, ZHX2, ZKSCAN1, ZNF331, ZNF385D, ZNF428, ZNF521, ZSWIM6
Column: Table_3.XLSX-Endothelial-Symbol

Genes (876): ABCA2, ABHD6, ABI3BP, ABTB3, ACAP3, ACER3, ACIN1, ACSL3, ACTB, ACTG1, ADAMTS17, ADAMTSL3, ADCY8, ADCYAP1R1, ADD1, ADD3, ADGRA3, ADI1, ADNP, AFAP1, AFG2A, AGAP1, AGPAT4, AK5, AKAP12, ALDOA, ALK, ANK1, ANKIB1, ANKMY1, ANKRD10, ANKRD28, ANKZF1, ANO4, ANXA4, AP3B1, APBB2, APIP, APLP1, APPBP2, ARFRP1, ARHGAP12, ARHGAP17, ARHGAP22, ARHGAP42, ARHGAP5, ARID2, ARL17B, ARL4C, ARPP19, ARSB, ARX, ASIC2, ASPNAT, ASTN2, ASXL1, ATAD2B, ATG10, ATM, ATP10A, ATP1B1, ATP1B2, ATP6AP1, ATP8A1, ATP8B4, ATRNL1, B2M, BAALC, BACH2, BAG3, BAZ2B, BBS9, BBX, BCAS2, BCL11B, BMP7, BOD1L1, BPTF, BSG, BTBD7, BTG1, C12orf57, C1QL1, C1orf21, C1orf56, C2orf72, C8orf34, CA10, CA8, CACNB2, CADM1, CADPS2, CALD1, CALN1, CALR, CAMK2D, CAMK2G, CAMK2N1, CAMKMT, CANX, CAPN7, CAPZB, CASK, CAST, CC2D2A, CCDC7, CCK, CCNL1, CD46, CDC14B, CDC42SE1, CDH10, CDH12, CDH13, CDH20, CDH4, CDH9, CDK19, CEMIP, CEP85L, CEP97, CFL1, CHN1, CHST11, CIB1, CIRBP, CKB, CLASRP, CLCN7, CLIP4, CLK1, CLK3, CLSTN2, CLU, CLUH, CNBP, CNOT1, CNOT2, CNTN4, CNTN5, CNTNAP2, CNTNAP3, CNTNAP3B, CNTNAP4, CNTNAP5, COBLL1, COG4, COL21A1, COL4A1, COL4A3, COL5A2, COL6A1, COMMD10, CPEB2, CPSF7, CREB5, CRH, CRYAB, CRYBG3, CSGALNACT1, CSMD1, CSMD3, CSNK1A1, CSPG5, CTNNA1, CTNNA2, CTNNA3, CTNNB1, CTSS, CUX1, CWF19L2, CXXC4, CXXC5, CYB5R4, CYFIP1, CYP4V2, CYSTM1, DAB1, DARS1, DAZAP1, DCAF16, DCC, DCTN4, DDX18, DDX5, DENND2A, DENND2B, DENND4C, DENND5A, DGKB, DGKD, DGKG, DHX32, DHX9, DIAPH2, DIPK2A, DLC1, DLG1, DMTF1, DNAJA4, DNAJB1, DNAJB6, DNAJC6, DNER, DNM2, DNM3, DOCK4, DOCK7, DONSON, DPP10, DPP6, DPP7, DRAM2, DRC8, DSCAM, DSCAML1, DSE, DTNA, DUSP16, EDF1, EDIL3, EEF1A1, EEF2K, EGR1, EIF1, ELMO1, ELOVL5, EML2, ENAH, ENO1, ENOX2, EPHA6, EPHB1, ERBB4, ERI1, ERMP1, ESRRG, FAAH, FAM110B, FAM171B, FAM20C, FCHSD2, FGD4, FGF1, FGF13, FGF14, FGFR2, FGGY, FNBP1, FNDC3B, FOS, FOXO3, FREM1, FRMD4A, FRMD4B, FRMD5, FSTL5, FTL, FUBP1, FUT9, FYN, GAB2, GABARAPL2, GABBR1, GABRB1, GAD1, GAD2, GAK, GALNT13, GALNT2, GALNTL6, GAN, GANAB, GATAD2A, GBE1, GDF11, GLIPR1, GNA13, GNA14, GNAI1, GNAO1, GNAS, GNG7, GOLIM4, GPC5, GPC6, GPM6A, GPM6B, GPS2, GRAMD1A, GREB1L, GRIA4, GRID1, GRID2, GRIK2, GRIK3, GRIN3A, GRIP1, GRM7, GRM8, HBS1L, HDAC9, HERPUD2, HEXD, HIP1, HIPK2, HLA-A, HMGCS1, HMGN3, HMGN5, HNRNPA3, HNRNPH3, HNRNPK, HNRNPM, HNRNPR, HPSE2, HS6ST3, HSF1, HSP90AA1, HSPA1A, HSPA1B, HSPA5, HSPA8, HSPB1, HSPH1, IFNAR2, IGF1, IGSF11, IL1RAP, IL1RAPL1, IL6ST, INTS11, INTS6, INVS, IQCK, IQGAP2, IRF2BP2, IRS2, IST1, ITCH, ITFG2, ITGB1, ITM2B, ITM2C, ITPR2, ITPRID2, JDP2, JUN, JUNB, JUND, KAT2A, KAZN, KCNAB1, KCNC2, KCND2, KCNIP1, KCNIP4, KCNQ5, KCTD8, KDM6B, KHDRBS3, KIAA0930, KIAA1217, KIDINS220, KIF26B, KIFC3, KIRREL3, KIZ, KLF3, KLHDC1, KLHL20, KLHL32, KLHL5, KMT2C, LAMA4, LANCL1, LAPTM4B, LCORL, LDLRAD4, LENG8, LEPR, LGALS1, LHFPL3, LIMA1, LINC02798, LINGO2, LIPA, LMTK1, LPP, LPXN, LRCH3, LRP1B, LRRC1, LRRC4C, LRRN1, LRRTM4, LSAMP, LUZP2, LYPD6, MAF, MAFB, MAML3, MAN2A1, MANBA, MANF, MAP4K4, MAP7, MAT2A, MBNL1, MCC, MCM9, MCMBP, MDGA2, MDM2, MECOM, MEF2A, MEF2C, MFHAS1, MFSD12, MGAT4C, MGST2, MKNK1, MKRN3, MMP16, MND1, MOB3A, MOB3B, MTCL2, MTSS2, MTUS1, MYBPC1, MYL6, MYO10, MYO16, MYO1E, MYRFL, NACA, NACC2, NAP1L4, NAV1, NAV2, NCAM2, NCK1, NCOA2, NCOA6, NCOR2, NEK7, NFIB, NFIX, NHS, NINL, NKAIN2, NKTR, NLGN1, NLGN4X, NLGN4Y, NONO, NOVA1, NPAS3, NPNT, NR1D1, NR3C2, NR6A1, NRF1, NRG1, NRG3, NRGN, NRIP1, NSMF, NSRP1, NSUN7, NTM, NTN4, NUDT22, NUMA1, NXPH1, OAZ2, OFD1, OOEP, OPCML, OPHN1, OSBPL9, PABPN1, PAM, PAQR8, PAWR, PAXBP1, PCBP4, PCDH11X, PCDH15, PCDH17, PCDH7, PCDH9, PCF11, PCGF5, PCP4, PCSK5, PDE1A, PDE1C, PDE3B, PDE4B, PDE8A, PDIA3, PDZD2, PDZRN3, PDZRN4, PEBP1, PEG10, PELI1, PER3, PFDN5, PHACTR1, PHACTR3, PHACTR4, PHC2, PHF10, PHIP, PHLDA1, PHYHIPL, PID1, PIDD1, PIEZO2, PIGC, PKD2, PKP4, PLA2G4C, PLCH1, PLCL1, PLCXD3, PLD5, PLEKHA7, PLEKHG1, PLEKHH2, PLOD2, PLPP1, PLXDC2, POSTN, PPARD, PPARGC1A, PPIA, PPM1B, PPP1R10, PPP2R1B, PPP2R2B, PPP2R3C, PREX1, PRKCA, PRKD1, PRKG1, PRNP, PRPF38B, PSAP, PSMD10, PTCHD4, PTGES3, PTHLH, PTMA, PTPRD, PTPRE, PTPRG, PTPRK, PTPRM, PTPRT, PTPRZ1, PVALB, PWWP3A, PXK, QKI, RAB10, RABAC1, RAF1, RALYL, RASGEF1C, RASGRF2, RASSF8, RBFOX1, RBM4B, RBMS3, RBPJ, RDX, RECQL5, RELN, REV3L, RFC1, RFX3, RGS5, RGS6, RHBDD1, RHOBTB3, RIMKLB, RNF13, RNF130, RNF144A, RNF144B, RNF213, RNF220, ROBO1, ROBO2, ROGDI, RORA, RPA1, RPL10, RPL11, RPL19, RPL23A, RPL24, RPL29, RPL30, RPL31, RPL32, RPL35, RPL37A, RPL38, RPL8, RPLP2, RPS15, RPS16, RPS19, RPS20, RPS25, RPS27A, RPS28, RPS29, RPS4X, RPS6, RPS6KA2, RPS8, RPS9, RPSA, RTCB, RUNX2, RYBP, RYR1, SAMHD1, SAT1, SCAND1, SCARB2, SCD5, SCG2, SCG3, SCML1, SCN1A, SCRG1, SDC3, SDCBP, SDCCAG8, SDK1, SEC14L1, SECISBP2L, SEL1L, SELENOK, SELENOW, SEM1, SEMA6D, SERPINB9, SERPINH1, SEZ6L, SF1, SFMBT2, SFPQ, SFSWAP, SGCD, SGCE, SGCZ, SGK1, SGTA, SH3D19, SHTN1, SIRT2, SLC12A2, SLC17A7, SLC18B1, SLC1A4, SLC22A23, SLC24A2, SLC24A3, SLC35F1, SLC39A11, SLC3A2, SLC44A1, SLC6A1, SLC6A11, SLC6A8, SLC7A1, SLC8A1, SLC9A9, SLF2, SLIT2, SMARCC1, SMCO4, SMURF1, SNCAIP, SNCG, SNRNP70, SNRPD2, SNTG1, SNX6, SON, SORBS1, SORCS1, SORCS3, SORL1, SOX11, SOX5, SOX6, SP3, SPARCL1, SPART, SPG11, SPOCK1, SPOCK2, SPOCK3, SPP1, SPRY2, SPSB3, SQSTM1, SRCIN1, SRGAP2C, SRP14, SRRM1, SRRM2, SRSF2, SS18, SST, ST3GAL5, ST6GALNAC3, ST8SIA1, ST8SIA4, STAG1, STAG2, STAMBP, STARD13, STIM2, STMN1, STRIP2, STX8, STXBP3, STXBP6, SUMF1, SWT1, SYMPK, SYNDIG1, SYNRG, SYT1, SYT11, SYT17, TAB2, TAC1, TACC1, TAF3, TAFA1, TAFA2, TAFA4, TAFAZZIN, TANC1, TAOK3, TAPBP, TBC1D22A, TBCB, TCEAL4, TCF12, TDRD3, TENM1, TENM2, TENM3, TET2, TEX264, TF, TGFB2, THSD7A, THSD7B, TIAM1, TIMP2, TJP2, TLE2, TMBIM6, TMC7, TMEFF2, TMEM132C, TMEM151A, TMEM165, TMEM184B, TMEM259, TMEM47, TMSB10, TMSB4X, TMTC2, TNIK, TNK2, TNR, TNRC18, TOB1, TOM1L2, TOX, TOX3, TPD52L2, TPPP, TPR, TRA2B, TRAK1, TRHDE, TRIM2, TRIM26, TRIM8, TRPM3, TRPS1, TSC22D2, TSPAN7, TUBA1A, TUBA1B, TUBB2A, TUBB4A, TUG1, TVP23B, U2SURP, UBA1, UBASH3B, UBB, UBE2H, UBL3, UBL5, UBXN2A, UBXN7, UNC5B, UNC5C, UNC5D, USP32, USP53, UVRAG, VAV2, VAV3, VGF, VPS54, VWC2, VWC2L, WAPL, WIF1, WLS, WWOX, WWP2, XKR4, XYLT1, YIPF6, ZBTB1, ZBTB26, ZC3H11A, ZC3H12C, ZEB1, ZEB2, ZFAND5, ZFPM2, ZFYVE16, ZHX3, ZMAT3, ZNF135, ZNF189, ZNF281, ZNF326, ZNF365, ZNF385D, ZNF451, ZNF496, ZNF516, ZNF518A, ZNF521, ZNF532, ZNF536, ZNF565, ZNF611, ZNF652, ZNF704, ZNF717, ZNF804A, ZNF804B, ZNF83, ZSCAN29
Column: Table_3.XLSX-IN-PV-Ensemble_id

Paper: PMC7844401 (part 2 of 7)
